Paper: PMC5596380
Source: Rummagene, which extracts columns of genes from supplementary tables. Genes are given as human symbols even where the study used another organism, and not in the table's order.

Column: bcj201768x1.xlsx-Feuil1-Supplementary_Table_2_Comparaison_of_mutations_in_AEL-MDSs_AMLs_AMLs_controls
Caption: Click here for additional data file
Genes (13): NPM1, DNMT3A, FLT3, JAK2, CBL, EZH2, CEBPA, TP53, ASXL1, ETV6, NRAS, RUNX1, TET2
